Source: Rummagene, which extracts columns of genes from supplementary tables. Genes are given as human symbols even where the study used another organism, and not in the table's order.

Genes (5): PTPRC, CD8A, CD4, CD19, NCAM1
Column: 12885_2023_10502_MOESM1_ESM.docx-1-Antigen
Caption: lesion (according to Immune-related Response Evaluation Criteria in Solid Tumors), without a history of α-PD-**1**  Additional file 1: Supplement Fig. 1. Process of research and experimental gating strategy. (A) Diagram of peripheral blood sample collection, treatment and treatment efficacy evaluation. (B) Flowchart of study design. (C) Flow cytometry gating strategy. Leukocytes were first identified based on CD45 expression. Lymphocytes were identified based on forward (size) and side (granularity) scatted characteristics. Expression of CD3 identified Total T cells (CD3+), and were further subdivided based on CD4 and CD8 expression into TH(CD3+CD4+) and CTL(CD3+CD8+) cells. Expression of HLA-DR and CD56 identified the Activated T cells (HLADR+) and NKT cells (CD56+). Expression of CD19 / CD56 but do not express CD3 were identified as B cells (CD3-CD19+) and NK cells (CD3-CD56+). Supplement Fig. 2. Differences between DCB and NDB groups at baseline and post ICB treatment in the training. Nonparametric Mann-Whitney test was used for comparisons (using continuous variables). Durable clinical benefit; NDB, None durable benefit; NK, natural killer; NKT, natural killer T; CEA, carcinoembryonic antigen; CA125, carbohydrate antigen 125; CA199, carbohydrate antigen 199; NSE, neuron-specific enolase. Supplement Fig. 3. Overall population Kaplan–Meier curves for PFS(A) and OS(B). DCB and NDB group Kaplan–Meier curves for (C)PFS and (D)OS. P Values were calculated by log-rank statistics. Durable clinical benefit; NDB, None durable benefit; PFS, progression-free survival; OS, overall survival. Supplement Fig. 4. Kaplan–Meier curves forPFS. P Values were calculated by log-rank statistics. Supplement Fig. 5. Kaplan–Meier curves for OS. P Values were calculated by log-rank statistics. Supplement Fig. 6. Relationship between infiltrating lymphocytes and prognosis in NSCLC patients with TCGA. Whole-transcriptome RNA-seq data for 337 NSCLC cases and their corresponding clinical data were downloaded from the TCGA database (https://portal.gdc.cancer.gov/). Immuno-infiltrating cells were calculated with the xCell R package. Patients’ parameters were categorized by optimal cut-off values (Low / High group), The survival curve was plotted using the Kaplan–Meier method and the log rank test was used to determine statistical significance; p<0.05 was considered statistically significant. The Cancer Genome Atlas Program, TCGA; Central memory T cells, Tcm; Effector memory T Cells, Tem; Helper T cell, TH. Supplementary Table 1. Clinical characteristics of Training set and Validation set. Supplementary Table 2. Flow cytometry antibody list. Supplementary Table 3. Training set baseline peripheral blood parameters. Supplementary Table 4. Training set patients’ peripheral blood parameters at Δ6W, Δ12W. Supplementary Table 5. The association between patient peripheral blood parameters and treatment response. Supplementary Table 6. Multivariable Logistic regression models for DCB. [...]

Paper: PMC9875514
